Source: Rummagene, which extracts columns of genes from supplementary tables. Genes are given as human symbols even where the study used another organism, and not in the table's order.

Genes (43): C4A, AZGP1, KCNE4, ABAT, AURKA, LTF, TMPRSS3, ERBB2, PDZK1IP1, SLC39A6, MUC1, DNAJC12, KRT7, CFB, AK2, UGP2, FGFR1, NPY1R, NAT1, PTEN, DARS1, EHF, QDPR, ESR1, CD2, CD3D, VDAC2, PDZK1, SCUBE2, MRPS30, AKT1, PGR, MAPT, ADCY1, WIPF2, TRIM2, CST4, CA12, UBE2Z, STC2, ATP5MF, APPBP2, LDHA
Column: 12885_2021_7814_MOESM5_ESM.xlsx-Table_S1-List_of_genes_included_in_SET4_assay
Caption: that was independent from clinical-pathologic risk factors or detection of activating mutation in the ESR**1**  Additional File 5: Table S1. List of genes included in SET4 assay. Table S2. Pairwise comparison of reproducibility (difference between replicates) between protocols. Table S3. Wilcoxon paired test and Levene’s test for concordance measures from comparison between FF and FFPE of individual gene measurements. Table S4. Concordance analysis of two BC signatures, and all the transcripts, between wtRNAseq and targeted RNAseq. Table S5. Wilcoxon paired test and Levene’s test for concordance measures from comparison between wtRNAseq and targeted RNAseq of individual gene measurements. Table S6. Summary statistics for allele fraction (AF). Table S7. Wilcoxon test for allele fraction (AF) comparison between FF and FFPE

Paper: PMC7860187
